Gene lists read by software from the paper's tables and supplementary files (Rummagene). Names were converted to human gene symbols, whatever the organism studied; row order is not kept.

Genes (11): ANXA1, SAT1, HSPA5, GSTK1, SCGB2A1, CNDP2, MMP7, GDF15, HSP90AA1, PBX1, GATA3
Column: 42003_2021_Article_2894.nxml--Gene_name; 42003_2021_Article_2894.nxml--Entrez_gene_accession_id
Caption: analysis (significance of microarray analysis; SAM) of the radiomic clusters (comparing clusters 1 to **2**)  List of 11 genes in signatureENSG00000044574ENSG00000107485ENSG00000080824ENSG00000124939ENSG00000197448ENSG00000137673ENSG00000130513ENSG00000135046ENSG00000130066ENSG00000133313ENSG00000185630

Genes (98): FAT1, BASP1, MARCHF7, GATA3, GATC, NDEL1, ANKRD40, ELANE, UBR5, AFG3L2, PCYT1A, HSPA5, CNDP2, DERL1, TRAM1, PIK3CA, IKZF2, ANXA1, RALBP1, PGM1, S100A11, LGALS3, COL8A1, PBX1, CBL, AK4, ABI2, ZNF460, B4GALT6, RMND1, TAX1BP3, CEBPB, HSPD1, CBX2, TAF4B, SLC25A32, CFTR, RNF139, POLR2K, TRIM2, USP14, GATA4, PRELID3A, MMP7, ASAP1, UBA2, DLST, AFP, ATP5F1A, MIEF1, CYP2R1, IMPA1, BPNT2, MRPS28, ZNF343, ZNF551, MLLT10, NR2E1, CDKAL1, DLX5, GLS, SAT1, F3, FCHO1, PTPN2, CHRNA5, TBL1XR1, IL20RA, SDHB, FKRP, GFRA1, PARD6B, RIN2, SCGB2A1, WSB1, RAD51C, NTAQ1, NLK, TIMM50, LAPTM4A, RNASEH1, EIF3H, KLF5, USP13, KPNA5, PNO1, HSP90AA1, ARMC1, GDF15, NXPE3, HSPA8, PSMD11, SENP7, DNMT3A, ZMYM6, NIP7, MRPL15, GSTK1
Column: 42003_2021_2894_MOESM3_ESM.xlsx-Top100genes_RadiomicsClusters-Top_100_genes_in_SAM_analysis_comparing_Clusters_1_and_2b
Caption: rates (FDR), on clusters obtained from unsupervised clustering of radiomic feature extracted matrices. The **1**  Supplementary Data 1

Paper: PMC8648740
